Paper: PMC11685534
Gene lists read by software from the paper's tables and supplementary files (Rummagene). Names were converted to human gene symbols, whatever the organism studied; row order is not kept.

Column: 41467_2024_55243_MOESM4_ESM.xlsx-fig_2C-Tumor_Cells; 41467_2024_55243_MOESM4_ESM.xlsx-fig_S2AB-Tumor_Cells
Genes (14): SEC61G, GAP43, SOX9, MKI67, PGK1, CD44, EGFR, VEGFA, SPP1, HIF1A, PARP1, CA9, PTN, GPM6B

Column: 41467_2024_55243_MOESM4_ESM.xlsx-fig_2C-Astrocyte; 41467_2024_55243_MOESM4_ESM.xlsx-fig_S2AB-Astrocyte
Genes (10): ALDH1L1, SLC4A4, MLC1, FGFR3, EDNRB, SOX9, GJA1, AQP4, GFAP, DIO2

Column: 41467_2024_55243_MOESM4_ESM.xlsx-fig_2C-Oligodendrocytes; 41467_2024_55243_MOESM4_ESM.xlsx-fig_S2AB-Oligodendrocytes
Genes (7): MOG, OPALIN, PLP1, MBP, SOX10, GPR37, MOBP

Column: 41467_2024_55243_MOESM4_ESM.xlsx-fig_2C-Neurons; 41467_2024_55243_MOESM4_ESM.xlsx-fig_S2AB-Neurons
Genes (6): NPY, GAD1, DLX2, DCX, SOX11, CD24

Column: 41467_2024_55243_MOESM4_ESM.xlsx-fig_2C-Microglia; 41467_2024_55243_MOESM4_ESM.xlsx-fig_S2AB-Microglia
Genes (7): OLFML3, SLC2A5, SALL1, GPR34, TMEM119, ADORA3, P2RY12

Column: 41467_2024_55243_MOESM4_ESM.xlsx-fig_2C-Macrophages; 41467_2024_55243_MOESM4_ESM.xlsx-fig_S2AB-Macrophages
Genes (8): CCL3, C1QA, CD14, TYROBP, CD163, C1QB, C1QC, CD83

Column: 41467_2024_55243_MOESM4_ESM.xlsx-fig_2C-Endothelial; 41467_2024_55243_MOESM4_ESM.xlsx-fig_S2AB-Endothelial
Genes (7): A2M, ICAM2, NOSTRIN, APOLD1, ESAM, VCAM1, ITM2A

Column: 41467_2024_55243_MOESM4_ESM.xlsx-fig_2C-Neutrophils; 41467_2024_55243_MOESM4_ESM.xlsx-fig_S2AB-Neutrophils
Genes (6): CCR1, ARG2, FCGR3B, CSF3R, MMP9, CXCR2

Column: 41467_2024_55243_MOESM4_ESM.xlsx-fig_2C-Tumor_Feature; 41467_2024_55243_MOESM4_ESM.xlsx-fig_S2AB-Tumor_Feature
Genes (29): STMN2, CD44, HILPDA, DDIT3, VIM, SOX11, ENO2, ALCAM, LDHA, SLC1A3, GFAP, CD24, DCX, ANXA2, MLC1, S100B, ANXA1, CST3, PLP1, HOPX, DLX5, PLLP, RND3, OMG, DLL3, CHI3L1, STMN4, ADM, OLIG1

Column: 41467_2024_55243_MOESM4_ESM.xlsx-fig5_B-GeneID; 41467_2024_55243_MOESM4_ESM.xlsx-fig5_B-gene_id; 41467_2024_55243_MOESM4_ESM.xlsx-fig5_C-Unnamed_0; 41467_2024_55243_MOESM4_ESM.xlsx-figS6_C-Unnamed_0
Genes (27): NCAN, STMN2, EPN2, CD74, CACNA1A, NNAT, DLL3, MKI67, CST3, TUBB2B, TACC3, CHRNA1, REV3L, GRIA3, PRKCA, APOE, C1QL1, TMSB4X, C1QB, APOC1, NKAIN4, DCX, GRIA2, VCAN, SPP1, HOPX, CD82

Column: 41467_2024_55243_MOESM4_ESM.xlsx-fig6_C-gene_a
Genes (607): HLA-C, TREML2, CDH3, TNFRSF1A, GPR42, CXCR1, FFAR2, COL22A1, LEP, IGFL3, JAM3, ARTN, CD44, NTRK2, DLL1, PDYN, FGF17, SORL1, WIF1, MADCAM1, WNT11, CCR1, WNT3A, AGRP, IL37, ESR2, INHBC, GDNF, CD160, LHCGR, COL21A1, HTR3A, BSG, CXCL11, IGFBP3, CXCR3, GRIN2B, AGRN, NOTCH2, BTLA, HLA-DQB2, COL6A5, PROK1, IHH, NOTCH4, ADGRG5, EPHA4, C5AR1, ATP6AP2, NPR2, EFNA5, COL20A1, CD72, TFRC, RSPO4, EPHA2, NTN1, UTS2B, CEACAM8, NTS, UNC5D, MIF, NAMPT, FGF2, CD80, CXCL5, IFNL1, GNRHR, SEMA3E, LRPAP1, COL4A5, SSTR3, HLA-G, PTGER2, EDN2, AVP, COL4A3, DSC1, CADM3, CXCL14, WNT16, TNFRSF21, COL13A1, CCL16, FPR3, IL6, NRG1, DLL4, CEACAM5, CORT, IL16, ADORA2A, CD99, CD200, TNFSF10, NR3C1, DLL3, CXCL2, PTGER1, HTR3D, TNFSF9, LAIR1, TSLP, ACVR2A, COL2A1, GNRH1, HLA-DRB1, CRLF2, TNFSF11, MTNR1B, CLEC2B, LGR5, GIP, CCR4, SSTR2, TNFSF4, CXCL8, HTR7, TNFRSF1B, ADORA2B, PTGFR, IGFL2, COL26A1, TNFSF18, OMD, GUCY2C, NR1I2, WNT7A, EPHA8, TNFRSF10A, CCL3, CCL19, COL15A1, TFF1, EPHB2, SEMA4A, FGF19, COL1A2, CRHR2, ICAM3, PMCH, SFRP2, RLN1, NPR1, PPBP, RSPO3, IFNA2, LILRA4, LGALS9, EPHB6, CXCL13, MST1, THPO, COL11A1, VIP, UCN, LRP6, IL13, VEGFA, IL24, TGFB2, SEMA5A, ANXA1, GHRHR, GRP, CSF3, UNC5B, TTR, EFNA2, HTR4, VCAM1, CCL2, TIGIT, SFRP1, THRA, FCER2, WNT8A, CXCL10, RNASET2, COL4A2, CD48, CALCA, JAM2, GPR15LG, HTR1D, CD226, FCGR2A, PPY, BMP8B, NPR3, NRG2, TRH, PGRMC2, CD1D, PDGFB, CCL24, IFNK, COL17A1, BDNF, ICAM1, FN1, CMKLR2, PDGFRB, CSF2, GDF9, PROKR2, LRP1, COL6A3, PLXNC1, CXCR2, CD52, NTF4, COL8A2, TYROBP, GAST, GLP2R, CCR8, TNFSF12, COL11A2, AR, BMP7, POMC, VWF, GRIN2D, CCR5, ADGRL1, COL5A1, MMP2, NMB, OPRL1, JAG1, TNFSF14, CDH7, PDCD1, SCT, LAMC1, WNT2, FGF5, EPHB3, LEPR, CRTAM, FGF7, TIMP1, PECAM1, TGFB3, EFNA1, SELL, PYY, COPA, ADORA1, FGFR2, PTPRS, CSPG4, VGF, CCL3L3, FBN1, IFNA13, ERBB4, LEFTY2, RBP4, NRP1, PENK, CX3CR1, CCL5, HGF, HTR1B, C4A, LAMP1, APP, COL9A2, CMKLR1, PLAUR, CEACAM1, PTPRC, CRHR1, IFNA5, GPR37, CD6, IDE, CD47, PROKR1, INSL3, ADORA3, CTLA4, KDR, KLRF2, PLD2, EFNA3, PRL, WNT4, FGFR1, GRIN2A, VDR, CCK, CLU, THY1, SHH, HTR5A, DRD2, BMP10, HTR1F, SLIT2, TF, MERTK, EFNB2, ICOSLG, CCL4, AGT, COL14A1, RSPO1, TNFRSF10C, NXNL1, ERBB2, C5, OXT, RAMP3, UTS2, CCL21, LRP5, SSTR1, SAA1, PTH1R, EPHB4, COL1A1, LTA, F2, GPR19, HLA-A, IFNB1, HCRT, KLRB1, CD40LG, KLRG2, TNFRSF8, GP1BA, ACKR3, FPR2, CDH2, HLA-B, VTN, SSTR5, ROS1, FLT4, ANGPT2, SEMA7A, TGFB1, VEGFD, CCL4L2, SFRP4, EPO, APOB, CD46, TNFRSF10B, WNT5A, ROBO3, CD27, HTR1A, IFNG, TNC, TACR3, KISS1, ACE2, VSTM1, ESR1, DRD3, SPP1, ADRB2, RELN, NCR3, CEACAM6, WNT9A, CCL1, ERBB3, CCL25, PODXL, CXCL12, WNT2B, SLIT1, GPR15, NPFFR1, ABCA1, FGF4, APOA2, CD70, HTR2B, DHH, FPR1, COL3A1, HTR2A, IAPP, CD28, TNFRSF13C, CCR3, RLN3, CADM1, TNFRSF11B, RLN2, CD55, PGR, CXADR, LAMA3, DPP4, BMP2, FGF18, FAM3C, FAS, EFNA4, CDH1, FLT3, NECTIN2, COL9A3, PDGFRA, COL10A1, CCR6, TNFSF13, CD96, HLA-DPA1, AXL, DSG1, CRH, KNG1, COL16A1, EPOR, CCL8, DSC2, GPR37L1, TNFSF15, CD74, BTC, IL1B, DSCAM, CCR2, CXCR6, ESAM, SELP, NTF3, NCAM1, CDH6, CNR2, ICAM2, MDK, COL6A6, C3, CD8A, CALCB, HTR6, S1PR2, NPS, NTRK1, COL5A2, CCL7, LGALS3, NGF, SSTR4, PTN, COL8A1, FGFR3, PVR, UNC5C, COL28A1, NRTN, COL5A3, COL4A1, CCRL2, DRD1, PDGFA, CD2, INHBE, TNFRSF13B, CCN6, IFNA6, DLK1, TAFA4, COL9A1, EPHA3, GCG, CD40, GHSR, PLXNB2, FGF3, ADCYAP1, RXFP3, HTR3E, PTHLH, DRD4, SIRPA, COL18A1, TAC1, MET, ADM2, GPR75, NPPB, FGF10, TNFRSF17, IGF2, PTGER3, PLXNB1, EREG, COL4A4, ASIP, EGF, EDA, WNT5B, WNT9B, FLT1, EPHA1, CXCL3, PTPRU, APLNR, CSF1R, HLA-E, ADM, CXCL17, KIR2DL3, F11R, GRN, ACKR1, COL6A2, IFNE, NMS, CD36, HLA-F, NTSR1, NOTCH1, NGFR, NMU, XCL1, L1CAM, GNRH2, RSPO2, TYRO3, NRP2, LEFTY1, F10, CXCL1, GHRH, TULP1, ICAM4, SELE, APOE, ASGR2, PLAU, PROC, NECTIN1, COL24A1, NOTCH3, WNT7B, KIT, LTBR, EPHB1, GDF11, QRFP, IGFL1, PROS1, IGF1, CSF1, HLA-DPB1, PLG, CCR7, COL19A1, WNT1, RORB, PLA2G2A, SCGB3A1, TNF, PTH2R, NRG3, COL6A1, FTL, LGR4, ADIPOQ, EGFR, PTGER4, IL4, LCN2, COL7A1, CDH5, HTR3B, CCR10, TEK, THRB, DRD5, GPR25, TGFBR3, FTH1, CER1, NPPA, THBS1, COL12A1, COL4A6, FGF1, LAG3, COL27A1, TBXA2R, SFRP5, XCR1, SPN, DSG2, APOA1, FRZB, MSTN, RXFP4, WNT3, PTGIR, ACKR2, CCL22, GLRA2

Column: 41467_2024_55243_MOESM4_ESM.xlsx-fig6_C-gene_b
Genes (620): OGN, CCL4, LEPR, IGFLR1, RORC, TNFSF8, BDNF, CCL3, KIR3DL1, NOTCH1, BTC, ESAM, OSM, GLP1R, ADRA1D, NR3C1, EFNA5, BMP6, APLN, PDCD1LG2, SIRPG, NMBR, CHRM3, COPA, AXL, BMP8A, CCR1, SEMA6A, BDKRB2, CXCL16, GDNF, NGFR, AGTR1, C3AR1, SEMA3A, VEGFA, OSTN, SUSD2, WIF1, EFNB2, KLRG1, DSC1, REN, GDF5, CD36, NPY5R, LRP1, GAL, ADIPOQ, YARS1, C5AR2, RARRES2, FGF22, ICOS, CCL7, CCL4L2, EPB41L1, NPR1, CD34, CCR9, CCL28, ARF1, BST2, CELSR3, ALCAM, WNT2, SEMA7A, IL13, GPER1, FGFR1, CSF3, RSPO1, CCL26, TAFA5, GPR15LG, DSC3, SSTR1, CCL19, EPHB1, GPR17, NSMF, EPHA1, MC1R, SORT1, NPVF, NPY2R, PNOC, NOTCH3, WNT10A, FPR3, IL1RN, LRP8, IL7, RSPO2, IL34, IGF1R, CHRNA7, CLEC2A, TNFSF13, PTPRK, EPHA7, WNT1, ALK, CD38, IL10, SFRP2, SOSTDC1, RORB, CHRM2, UNC5A, WNT9B, LTB4R, SELL, TAFA1, CCR3, WNT7B, CCL2, CCL14, TNFRSF1A, CSF3R, FLT3LG, CHRM1, IL22, CD96, FGF21, ENTPD1, NPSR1, PROCR, WNT7A, NPR3, TEK, AR, IL6, CXCR4, WNT16, TFR2, UNC5B, RIPK1, FGF19, CCL27, JAM3, SHH, TGFA, WNT5B, HRH3, L1CAM, CLEC2D, GRIN2C, TNFRSF4, ENHO, RAET1L, IL2, WNT6, WNT3, GPI, CD1D, GPR101, IHH, NTRK1, CCL5, AMH, EGFR, DLL3, LILRB2, PTPRS, SFRP1, IL25, VSTM1, IL1RAPL1, MTNR1B, GDF10, FAS, LGALS9, LILRB4, TACR1, VDR, TNFRSF14, PROK2, TNFRSF10D, TNFSF10, ADRB1, CXCL5, LSR, KISS1R, DKK1, NTN1, RAET1E, ROR2, UCN, NTS, MC4R, CD47, GPR55, CXCL12, PPARD, FPR2, LDLR, PDGFC, EDA2R, SLAMF1, NECTIN3, PDGFRB, SLC7A1, APP, INHBC, F11R, FGF9, NR1H3, WNT2B, CR2, QRFPR, EPGN, ADRB3, EPHA2, NTN4, TLR8, PROKR1, NDP, IL36G, SPX, CHRM5, CAMP, GAS6, PDGFD, EPHB4, LIF, IL5, EPHB2, GCGR, LEAP2, CRHR1, IL37, CLEC4M, LTBR, CHRM4, CCL8, TACR2, NMUR1, HEBP1, ACVR2B, ACKR4, CER1, FGF20, TYRO3, ERBB4, EFNA3, PRLHR, OXER1, FLT4, TMEM219, TNFSF13B, KIR3DL2, RXFP1, SIGLEC1, RSPO4, FRZB, CADM1, TRHR, ACKR3, PLXND1, SFRP5, TNFRSF1B, HRH1, KLRC1, PPIA, NECTIN1, CNR1, NRG4, AIMP1, HFE, PGF, CCL20, CXCL1, BMP4, STRA6, VSIR, TIGIT, NTF3, FGFR3, FAM3C, VLDLR, MICA, RPS19, NPR2, CRHR2, DPP4, CYSLTR2, EFNA4, INSL3, SEMA4G, SLC22A17, GDF3, FGL1, KLRF1, IL16, WNT3A, NELL2, SEMA4D, ADCYAP1R1, CD80, SEMA6D, GPRC5B, UCN2, TNFRSF25, TAC3, FCRL4, NPY1R, CCKBR, AGRN, GHSR, SEMA3C, WNT5A, XPR1, AVPR1B, RAET1G, IL24, TAFA4, ANGPT4, LGR4, MST1R, WNT4, EPHB3, NODAL, IL1B, CD22, CX3CL1, TF, CRIPTO, ITGAL, IL13RA2, CCL3L3, LCK, CXCL8, SCTR, TFF1, LTB4R2, BMP10, MSTN, CSF1, PTH2, SEMA4C, IDE, HHIP, LTB, EDAR, IL20, CD70, IL17C, CD200R1, IL4, PGR, EPHA8, DLL4, GDF6, VEGFC, CEACAM5, INHA, TNFRSF18, PROKR2, ADRA2C, XCL2, DLK1, DDR1, NECTIN4, AREG, CD40LG, CDH7, CD244, EFNB3, CYSLTR1, GHRHR, MC5R, PRL, INHBE, CCR10, ADRA2B, CCR5, CEACAM6, MRC2, WNT9A, CCKAR, DAG1, MCHR2, VIPR1, VIPR2, CCL13, ALB, ANTXR1, ANGPT1, CADM3, CCL23, KDR, NR3C2, GRPR, P4HB, IGF2R, IL15, CHRNA1, PRLR, CD58, AGER, LGR6, FGF8, NOTCH4, CXCR5, RXFP3, PSAP, IAPP, MERTK, MS4A4A, CCR8, CEACAM8, MRC1, OPRM1, CCL15, ESR2, DKK2, CD209, CNR2, NETO2, CSF2, SFRP4, HBEGF, MIF, GRIN2B, ULBP2, COLEC12, SSTR2, CDH3, MARCO, CXCR1, PTPRR, FASLG, PDGFRA, PLAUR, HRH2, EPHA4, SELPLG, SSTR5, ROR1, GUCA2B, AVPR1A, THBD, SIRPA, GDF7, GPR35, BMPR1A, SIGLEC10, ADGRG3, PTN, TNF, BMP2, C5AR1, GPRC5D, NTRK3, SPN, PILRA, HGF, KITLG, NR1H2, IL26, EPHA5, EDNRA, GRN, CDH5, SLC1A5, ADGRE5, IL19, GDF11, WNT11, CD86, FLT1, CXCR3, SELE, KIR2DL3, DCC, PTGDR2, DSC2, TNFRSF12A, SORL1, FGF5, FPR1, IL1A, RSPO3, CNTN1, P2RY6, ROBO1, RORA, TGFBR3, HRH4, CXCL9, SST, SSTR4, IGF1, THBS2, ADGRG5, NR1I2, ROBO2, BAG6, MCHR1, BDKRB1, HCRTR2, CXCL6, GLG1, CADM4, CSF1R, PTPRZ1, SMO, HAVCR2, MPL, GNRHR, APOBR, CCR2, CXCR2, IL33, MICB, IL21, ADRA1A, SEMA3F, PTGDR, ADM, CCL17, TNFSF9, ERBB3, DSG2, EFNB1, GIPR, CCR4, PPARA, ULBP1, NR1H4, TNFSF11, PTH1R, TNFRSF11A, GPR152, NPPC, ERFE, CALCR, HCRTR1, JAG1, UTS2R, HLA-E, CD276, MC2R, GHRL, CELSR2, CD44, CNTF, FGFRL1, NCR3LG1, EPOR, OXTR, EGF, EPHA3, PTH2R, WNT8A, TNFRSF17, ADRA1B, APOA1, CD177, FGFR2, OPRK1, AVPR2, ULBP3, KIR2DL1, MET, FGFR4, BMP7, NRG1, TNFRSF9, XCL1, NTRK2, CLCF1, PPARG, PODXL2, NCAM1, FGF23, TGFB1, JAG2, CCL18, GCG, NPPB, CDH2, KLRK1, NTF4, CCN3, CD24, ADGRV1, OPRD1, ADRB2, ACKR1, CD226, NOTCH2, IL18, RETN, CD274, CD83, SSTR3, GALP, KLRC2, GDF2, NMUR2, BMP5, ADRA2A, PLXNB3, INSL5, CCR7, RXFP4, PTGER4, SIGLEC15, NECTIN2, IL11, RLN3, LILRB1, ESR1, NAMPT, VEGFB, CEACAM1, CDH6, SCARA5

Column: 41467_2024_55243_MOESM4_ESM.xlsx-fig6_F-gene
Genes (1384): SPARC, FKBP3, TCEAL1, CCDC124, HTATSF1, ALG10B, PHKA1, RASSF2, SCG2, FGFR3, RNPC3, C1R, RALA, SACS, GPATCH4, PMPCB, IFI44L, ZIC2, MCM4, APOOL, RGMA, APC, NT5C3A, POR, MAPRE2, HS2ST1, HMGN5, RALBP1, PYGO1, THOC2, LONP1, ACSBG1, PLCG1, EDNRB, TNFAIP6, PAWR, AKT2, CNKSR2, PPARGC1A, DSTN, GATAD1, PGRMC1, C8orf33, SLC3A2, SEC16A, NADK2, PLD5, SMARCA4, CNTLN, MRPL19, TNKS, LIFR, RDH13, PCDHGA6, GRIK2, IGF2BP3, ATP1A2, ILDR2, MNAT1, POP5, CNKSR3, RFTN2, FAM161A, SLC9A6, GPAM, QKI, PNMA2, PRDX4, SUMF2, TTYH1, ZNF532, RP9, TAP1, LIMA1, ADCYAP1R1, TMEM158, TEAD1, GRIA3, GABBR1, TLK1, LSAMP, SATB2, ILF3, PKNOX2, F3, ENTREP1, RHOBTB3, NXT2, ZNF439, AKAP19, TGFB2, IQGAP2, SLITRK2, DDX39B, NLGN4X, NIPBL, HMGN3, DYNC2I1, SEPTIN2, COL28A1, ALKBH2, PHPT1, PTPRS, MLH3, SFRP4, DDX3X, MT3, FAM120AOS, ZNF883, TCIM, SPRED1, MTAP, ENAH, CSRNP3, MTHFD2L, AQP4, RLIM, NCAN, SLC39A6, GADD45GIP1, TNRC6A, SEC14L1, AKAP6, NKTR, NCOR1, LFNG, ADAMTS18, SPIRE1, CD320, ALDH6A1, MTSS2, POLR2J, SLC20A2, ACTN1, TLCD1, GCSH, BCHE, ALDH7A1, BARD1, LRRN3, RTL8C, UQCC3, CRELD2, ITPRID2, C6orf15, WLS, CMYA5, EDF1, ARSD, NOL8, THOC1, GBP1, CALD1, SOBP, ELOVL2, RGN, YKT6, MRC2, MAP4, VKORC1L1, FGF2, CLIP2, TRAPPC2, PSMB7, MRPL36, SCG3, MYO9A, KCND3, ZNF708, NDUFA13, NAA10, EMD, CDH4, TNPO1, ALDH1L1, NDUFS1, TMEM131, UPF3A, PLEKHA4, RANBP3L, CTNNAL1, GTF2H3, NFIA, MT1F, KIF1B, RNF180, EIF2S1, SLCO1C1, TPGS2, DENND2B, ITGA2, SESN3, MCM3, RFC1, LAMP1, TFDP1, SORBS1, PCDHGA12, SERPINH1, CARNMT1, FZD3, UPF3B, SCN3A, YAE1, MEST, PLPPR4, SWI5, PON2, POMT1, MAGED2, CKB, ZHX3, TSPAN7, GNAS, TLE1, MSI2, MSANTD4, TRIL, SPATS2L, PTPRG, MTERF2, ECE1, ABCD3, HES1, DUSP6, DAG1, COL4A5, SLC39A8, PALLD, RPL36, U2AF2, ADGRG1, SLC6A8, CNN3, AASS, GGCT, TSC22D4, MEIS1, SHPRH, SLC9D1, ZNF83, BMPR2, CHST10, KLHDC8A, LYRM2, HEPN1, ARHGEF12, UBXN2A, HNRNPAB, ZNF141, ZIC1, ALDOC, ARMCX3, SCAMP4, RHOJ, CREB5, PAXBP1, DNMT1, EBP, ATP13A3, ENDOG, TRPS1, ZNF431, GINS2, CHI3L1, POU3F3, ADORA1, SASH1, NOVA1, PGLS, PDGFRB, PRDM16, PITPNC1, DBI, SPECC1, CRCP, WWC3, BRD7, IL7, IGDCC3, TTC21B, CDC14B, PTPN13, TUBB4B, IDH3G, CCDC80, CDC42BPA, IRF3, PMEPA1, UBE2G2, PCDHB9, BAALC, CDKN2B, EIF4G3, MRPS26, COX20, TCF3, CTPS2, BRD3, TECR, TJP1, PAQR4, ANKIB1, PRAF2, ANK2, SEC11C, PTPRA, FLNA, LRP10, MESD, ZNF334, CRIPT, MACF1, PRICKLE2, TRIM4, CEP78, OSBPL6, ZNF793, LTBP1, OTUD6B, STAT3, NFIX, SPTBN1, PLPP3, CDC16, POLD2, NDUFA12, ERCC6L2, SEMA6D, ARHGAP42, NASP, STON2, DSEL, ARSJ, BTBD17, CCN1, TIMM13, AEBP1, ZFYVE21, METTL4, SLC7A11, SGCE, FAM199X, ECM2, MRPL30, OCIAD2, SET, DERL2, AKAP8L, UBXN4, RXYLT1, ANKRD36B, NRXN2, COL25A1, NDUFA8, GRIA2, TRIB2, NPEPL1, TENM1, ZFHX4, TRIM9, HDLBP, MAPKAP1, BCAN, CCDC107, PTN, ARMCX1, HIBCH, MARK1, FBXO9, VPS13A, TCEAL4, CCT6A, ENOSF1, SYNGAP1, CHPT1, RBBP7, TENT5A, NLGN1, AQP1, GOLIM4, LAMA5, COL5A2, TCEAL3, PPP1CB, SH3PXD2B, NDUFAF8, RORB, ATP1B2, TMEM132A, ANAPC11, PCP4, TIMP3, NBEAL1, KCNF1, ADGRA3, NOP56, EMP2, MAPK10, RBMX2, VAV2, ARNT2, CCDC102B, MAP3K13, LONRF2, RHBDD2, DKC1, AK4, SECISBP2, CDCA7L, TMEM205, RRAGB, RPL35, PDGFA, NOTCH1, FABP7, IFT81, PRR7, ARHGEF6, SEMA3A, SPRY2, ASTN1, ZMAT1, TBL1X, DYNC1LI2, SPATA6, METRN, COX7B, ZNF493, ZSCAN30, ANKRD17, COBLL1, CDK13, PIK3C2A, AP2A1, CAMK2B, FUNDC2, NRG2, NSMF, ETV1, MICOS13, PTGFRN, RAB34, ALG8, ITGA6, ZNF483, CSPG5, TCEA2, SPON1, TNC, TNFRSF11B, TOP3A, MOCS2, SGCB, DPY19L1, AP1S2, TMEM47, ZNF454, KCNE4, CTNNA2, LMBRD2, NR2F1, SIPA1L1, KPNB1, ADAMTS9, LRATD1, SUPT16H, SYAP1, EPAS1, AP3D1, USP16, NT5DC3, CROT, HNRNPH2, SMCHD1, TRIO, AHCYL1, MYO10, GRIK3, CEP85L, WDR6, NCKAP1, NAP1L3, BGN, FERMT2, SRM, CYP2U1, GATM, RBM6, VAV3, NDUFA1, GTF2I, TMOD2, UTP14A, COL5A3, WSCD1, EIF3B, COQ9, SEMA6A, NCOA1, GRIPAP1, SLC4A4, ETFDH, LRRC4B, RND2, FKTN, ARHGAP5, CHL1, CPLANE1, THRA, STMN3, PNKD, RAB31, ANXA2R, PALS1, SETD6, BLM, BMPR1A, RFX4, POLA1, HMGB3, SYTL4, PHB1, SNX13, MRPL21, SFXN5, FIGN, TCF12, POLR2L, NTM, PTPN14, SSR4, MRPL23, SYP, RNF8, TXN, MBTPS2, ARL4A, TSPAN12, EHBP1, CAPN5, CARHSP1, CDKN2A, PIN4, ADAM22, MCC, BMP7, FAM181B, FGFR1, ZNF521, GNG12, SCARA3, SDC3, SV2A, HS3ST3B1, SESTD1, CSNK2A1, VAPB, ECI1, ECHDC2, JAG1, AFAP1, MYO6, GAS1, CLSTN1, MTG2, PTPRT, MAGED1, ZNF462, OFD1, MT-CO3, MBD3, SLC6A11, MT2A, C1orf21, FREM2, ADGRB2, PCDHGA5, TSPAN5, EXOC7, HSPA4L, GRAMD2B, ZNF397, ZNF302, TMEM50B, KRIT1, IFI27, CFH, SMC1A, POU3F2, COL9A3, ANGPT1, PFDN6, VMA21, TUBG1, SLC6A1, CYP46A1, AIF1L, CCT2, MRPS5, KIDINS220, ELOVL6, RPRD1A, HES6, TMEM97, VPS16, NEK1, AZGP1, NDFIP1, ZNF148, TNXB, KAZN, CLIC4, ID4, STARD3NL, ID2, MRPL40, RRBP1, ZBTB20, MKLN1, SURF2, TMEM245, GNG7, KLHL4, NCBP2, KCNIP1, ZBTB43, RFXANK, EPHA4, CUL4B, PPIB, PRKACA, KANK2, CDC34, GAP43, PLXNA3, DFFA, FKBP9, ADAM19, SNRPB, YIPF6, RO60, ADGRB3, ATP13A4, GSG1L, CDK14, CHPF, NTMT1, S100A16, DPYSL3, TRMT9B, ECPAS, EIF2AK2, CNTNAP3, ZNF727, CALU, KIF21A, SYNM, PIPOX, COQ4, TFPI, RBMX, EIF5B, BOLA3, PRRC2B, SPIN3, ZNF880, LAMA2, CREB3L1, SLC35F5, LRRN1, AP4M1, XAF1, ZNF626, HEG1, SMARCA1, FUNDC1, CCDC85B, ADAMTS1, LMAN1, S100A13, FZD6, ZNF358, MAGT1, PCSK5, PAX6, ITGA7, LRP1, NUP214, NAA35, MORC4, MT1M, TMEM198, AFG3L2, EPN2, MRPL41, LAS1L, ARID2, RAB14, RDX, RASA3, ARPC5L, PTPRZ1, NME1, DDAH1, IGFBP5, ASPH, ANKRD36C, ID3, RGS6, MORF4L2, BBS2, HIP1, MRAS, NDUFB7, PHF14, RABL6, BAZ1B, STXBP4, PHF19, TCEAL9, ANO6, KDELR1, COLGALT2, HLCS, IGSF1, AR, MT1E, SRGAP3, CLDN10, ACSL3, CFAP298-TCP10L, RAB5A, BTBD2, MRPS25, COA3, ARHGEF4, PPIC, PUS7L, ADGRL3, ZFPM1, MAGI2, PMP2, FAM120C, PBDC1, DLGAP4, RBM38, HSD17B10, ANKRD29, LZTS1, ARHGEF26, GALNT1, TNIK, FIGNL1, PNN, PPP1R3G, XPR1, ARMCX2, NCALD, CASP3, DTNA, CNBD2, TUBB6, CPXM1, DYNC2I2, DGKG, TSPAN3, BLTP1, CTSF, SNX3, SPTAN1, BCAP29, LDB2, MAGI1, TMT1B, GDF5, LSM7, GPM6B, EMP1, RGS20, CDK2AP1, LARS1, IER5L, NFIB, SLC16A9, HSPA5, SMC5, SPPL2A, SPCS2, ASCL1, MT1G, C1orf122, RTL5, RAB4A, TMEM106C, PSRC1, USP9X, SEZ6L2, PSIP1, ZEB1, DLK1, GPSM2, IFT43, HIF1A, RNF216, ZNF660, LMO4, TFDP2, ISG15, TAF1, HEPACAM, NR2E1, MPHOSPH9, CD82, AHI1, TMEM263, TRIM16, MGP, ATP6AP2, CPEB4, MYBPC1, MAST4, KLC1, CC2D1A, BSG, NDUFS7, TIMM8B, SIN3B, KCNJ10, RAD23B, PRPS1, PDZD2, CBR1, TMEM203, MIA3, MLC1, NES, CHST7, TAF15, SLC35F1, COL4A2, CSAD, RASSF8, COL23A1, NUCKS1, ELP2, ADGRB1, ABCD2, NIPSNAP2, DMD, NPTX2, DCAF13, PARP1, PCDHB16, FUBP3, LGALS3, TUBGCP3, PPFIA1, DDR1, SYT17, IDH1, FXYD1, DOK5, RNF138, TSPAN6, FEZ1, REXO4, PDLIM5, GRAMD1C, NPNT, GAMT, DSG2, ZNF621, PHAX, DPF3, JAKMIP2, CST3, EMILIN3, NHS, CAMK4, PTPN12, RFK, HOPX, NRCAM, COL1A2, MAP7D3, RAMP1, CLU, GLO1, GSPT2, VEGFA, ARMCX4, LMO3, ZBTB10, ZNF768, NKAP, CUL4A, SOX21, PMP22, SPRY4, SLC13A5, MRPL32, GRIK4, ZNF91, SCAND1, MAP2K2, SEC63, SEZ6, TMED4, MTHFD1, XIAP, C18orf21, SOX5, QTRT1, PSD3, SOX2, YAP1, KCNJ6, NPAS3, SUGP2, AKAP12, MTTP, BMPR1B, FGFRL1, CALR, CPNE3, MTMR4, SCD5, HUWE1, C19orf25, SSBP2, P3H4, FAM50A, PCDHGA10, NBDY, WASF3, NONO, PRDX6, TMEM218, HDAC6, USE1, MVB12A, ALG13, ZNF605, RPS15, MAP1A, PDZD11, MECP2, XPOT, ZHX1, CAMK2D, COPS6, GNL3L, EGFR, VBP1, PTPA, MCM6, SKP2, GTF3C4, BICD1, RARRES2, SULT1C4, METAP2, ACER3, PRCP, AGPAT5, C3orf70, PGM2L1, ZNF106, KANK1, CSRP2, CDK6, INTU, PJA2, SMAD2, ZNF254, APBB2, NRXN1, MSH2, CBX5, CAMSAP2, KIAA1328, CNGA3, GAN, PTGR1, DPM2, SPTSSA, GLIS3, UNC80, IRAK1BP1, GMNN, ZNF558, LRPPRC, THSD7A, SNX5, SFXN1, NDUFS8, SEMA3E, UQCRQ, SCX, EXOSC2, SEPTIN11, SRPRB, IARS1, HEBP2, MAP9, KCNE5, TAF9B, SBDS, ZBED1, FAM184A, BZW2, DIO2, AASDHPPT, SRI, EPDR1, CASK, CARMIL1, PSD2, COA4, SOX6, EIF2S2, USP46, PRUNE2, MASP1, GTF2F1, URB1, PRDX2, CLEC11A, HDAC8, CALM1, SPPL2B, CACNG8, CCNL2, PRKRIP1, LPL, TMEM259, NTHL1, FOXG1, HSDL2, RAB22A, VAPA, CHN1, MCUR1, USP11, NKAIN3, NIFK, HLA-A, PCSK1N, CXXC5, EPCIP, GDI1, C5orf24, AIFM1, PRKDC, PRMT1, KLHL23, SDC2, ARL6IP6, COPE, RANBP17, ID1, SMYD2, MCFD2, SYNJ2BP, MMP2, IGFBP2, HOXA7, CCND2, RIMKLB, YES1, MLLT3, TWF1, ANOS1, DOCK7, OPHN1, FSTL1, SOX9, ETFB, DZIP1, SLC25A23, HS6ST1, PWWP3A, LPIN3, GLI3, KIAA1958, DDHD1, FMN2, SERBP1, MBOAT2, CHM, LRATD2, FKBP14, ITGAV, ERGIC3, THBS2, RABEPK, CPNE5, ABCB1, CEP126, ZNF528, SKIC3, PODXL2, CDH2, ZNF43, SLC16A2, ZNF24, GMPS, ZNF667, NELFCD, LGR4, WDR13, COLEC12, ATP2A2, FZD7, FIBIN, PGCKA1, FABP5, PDGFD, PQBP1, RBM28, NAPG, KDM6A, BEND6, STK17A, PJA1, UGGT2, PARVA, AGL, RNF11, BEX3, RTF1, GALNT5, SOCS2, HACD3, NPDC1, PBX1, ZNF562, SRGAP1, MID1, LRRC17, TFRC, SPRY1, BBS9, KBTBD2, SNRNP70, CNTNAP3B, SPARCL1, DNM1, LRIG1, BBOX1, DMWD, PTAR1, ELP1, TCEA1, SLC39A3, CA2, MEIS2, GPR37L1, APC2, ARHGEF9, PDHA1, G3BP1, CDC25B, ADAMTS6, TRPM3, CDH11, STAC, PSORS1C1, TP53BP2, NBN, RASGRP1, PPAT, ACTN2, CCSAP, MYEF2, SCML1, P2RY1, NDUFB11, RBM41, PRH1, B3GLCT, CYP4V2, NDRG2, HECTD1, RAB12, PLEKHG1, GJA1, PPP1R3D, ARPP21, ROBO2, IFT22, PLS3, SEPTIN7, GFAP, RDH5, EIF1AX, TSC1, NAA38, ABI2, CDK5RAP2, ARHGEF10, ARC, C1GALT1C1, TWSG1, LRRC8A, STX17, WNK3, MRPL4, PRADC1, ALDH3A2, PDLIM4, OBSL1, SLC1A2, ABCB7, INHBB, HERPUD2, IL33, SIRAL2, PHF6, PCSK7, NDUFB6, SIX6, STAG2, HIVEP1, MED12L, ZNF677, CLPP, PURB, LYPD1, CPE, ROMO1, DYNC2H1, SURF6, KAT2B, MT-ND5, GLG1, SLC25A5, KNOP1, GRIA4, GUCY1A2, PGM1, RNF157, GDF11, CEMIP2, NETO2, ESF1, ZNF559, PTTG1IP, RHOU, MPLKIP, NOS1AP, NDUFA11, MTRFR, ATRX, GNA12, ZNF518B, FAT3, NUCB2, MT-CO1, YJU2B, PHKG1, BOC, PKIB, CCDC14, ATP11A, PRRX1, GOLM1, TMED1, PLRG1, EXTL3, OGT, LTBP3, EFNB1, AFDN, LRP5, NKD1, CHD9, RNF20, UBA1, MAOA, TRIM47, DCLK2, ATP5F1D, PCDHB2, NEXMIF, GOLGA2, MMP16, REV1, POSTN, DDX1, PCDH19, CANX, RAB9A, CHRM3, SLC10A4, ACACB, CREBZF, XRRA1, ZDHHC15, DNAJC2, AKAP7, VCF2, NECTIN3, ZNHIT1, TMT1A, MGLL, FZD5, SNTA1, LRPAP1, NRN1, BMAL1, LAMB2, S100B, CEP83, GOLGA1, ASPNAT, SLC24A3, RCN1, ZNF75A, MZT2B, TAFAZZIN, PLCE1, COL4A1, PPP1R16A, PPDPF, BEX1, SRPX, CADM1, PLCB1, OLFM2, RPAP2, HERC5, PIK3R1, HTT, FKBP10, C19orf53, DLGAP1, OLIG1, FMR1, SLC1A3, NUCLEOLIN, FHL1, ARGLU1, ABLIM1, NLGN3, FYN, TRIP11, GPM6A, CRISPLD1, GAPDH, KDM5C, ABAT, CBX3, TP53I3, RGS7, RBM39, MCTS1, PXMP2, PDLIM3, NT5E, PAICS, HRH1, EMX2, PCID2, ZNF577, TIMP1, MYH10, SYNE2, PPP2R2B, ZNF711, SLC27A1, PREX2, SPAG16, CRELD1, MAVS, ITGB8, LARP4, OLFM1, MRTFB, MCCC2, CBR3, LMNA, MACROD2

Column: 41467_2024_55243_MOESM4_ESM.xlsx-fig7_A-GSCs_Gene_List
Genes (15): NFIB, THY1, OLIG2, CD24, ASCL1, NES, POU3F2, DCX, SOX4, SOX2, CHD7, TCF4, PROM1, SOX11, BOC
